Source: Rummagene, which extracts columns of genes from supplementary tables. Genes are given as human symbols even where the study used another organism, and not in the table's order.

Genes (24): CNTF, IL10, IL11, IL13, IL15, IL17A, IL17F, IL18, IL22, IL4, IL6, IL6R, IL7, LIF, MIF, NGF, NRG1, PROK1, RETN, SERPINE1, TNF, TNFSF12, VCAM1, VEGFA
Column: JSP2-8-e70153-s001.docx-0-Abbreviation

Genes (21): CCL17, CCL19, CCL2, CCL22, CCL3, CCL4, CCL7, CXCL11, CXCL12, CXCL13, CXCL16, CXCL9, DEFB1, FGF2, FST, IL5, IL9, KITLG, MMP1, MMP2, MMP3
Column: JSP2-8-e70153-s001.docx-0-Abbreviation_1

Paper: PMC12723202
